Paper: PMC11274073
Source: Rummagene, which extracts columns of genes from supplementary tables. Genes are given as human symbols even where the study used another organism, and not in the table's order.

Column: biology-13-00544.nxml-Table_2-Key_Targets
Genes (25): CDK2 CDK1 HDAC3 EP300 HDAC1 PIK3CB CYP19A1 HDAC2 JAK3 JAK2 TYK2 STAT3 JAK1 CCND1 CDK4 SRC KDR CYP17A1 PARP1 AR CREBBP PIK3CA KAT2B CASP3 CCNB1
